Paper: PMC7723681
Gene lists read by software from the paper's tables and supplementary files (Rummagene). Names were converted to human gene symbols, whatever the organism studied; row order is not kept.

Column: ijmm-47-01-0065.nxml--Gene_name
Caption: for genes associated with endothelial cell glycolysis in AS, and 76 genes were identified (**Table I**)  Gene information on atherosclerosis and endothelial cell glycolysisVEGFACXCL8PPARGIL33IL6HIF1ATP53KDRTGFB1miR21CDKN2AIL1BAKT1BCL2SIRT1STAT3TLR4PTGS2ADIPOQNFE2L2NOTCH1MTORCTNNB1PTENLEPESR1SOD1MAPK1RELAmiR34AIFNGAGTR1ABCB1CD44STAT1HGFNAMPTCYBBKLSRCPPARABSGTXNNOS2FOXO3PRKCENR4A1NOX4PRKAA1miR210MALAT1IGF1RAHRCD36EZH2SIRT6IKBKBmiR122UCP2ENO1PPARGC1ASNAI1PPBPDICER1TXNIPIL22TNFSF13BSREBF2miR497miR206TUG1miR135BmiR142miR135A1miR148BmiR30C1
Genes (64): SRC, CD44, ENO1, AKT1, IL33, DICER1, NOS2, PRKCE, CD36, UCP2, IL6, STAT1, BCL2, PPARGC1A, CTNNB1, SREBF2, TUG1, KDR, CYBB, NOX4, SOD1, RELA, ESR1, PRKAA1, PPARG, SIRT1, FOXO3, ABCB1, IFNG, IKBKB, IL22, PPARA, AGTR1, PTGS2, HGF, IL1B, TXNIP, NAMPT, PTEN, LEP, TNFSF13B, VEGFA, NOTCH1, BSG, TXN, STAT3, NR4A1, PPBP, TLR4, KL, SNAI1, SIRT6, HIF1A, TP53, AHR, CXCL8, NFE2L2, ADIPOQ, EZH2, MTOR, CDKN2A, IGF1R, TGFB1, MAPK1
